Paper: PMC11846362
Source: Rummagene, which extracts columns of genes from supplementary tables. Genes are given as human symbols even where the study used another organism, and not in the table's order.

Column: 13046_2025_3283_MOESM1_ESM.docx-1-Gene
Genes (11): ANG, BTG1, CCNG1, CXCL8, FN1, GAPDH, IL1B, IL6, SPP1, TACC1, TIMP2

Column: 13046_2025_3283_MOESM3_ESM.xls-DEG_genes-2000-2019_QIAGEN_All_rights_reserved
Genes (453): AASS, ABHD11, ACACA, ACP2, ACSM3, ADAM21, ADD2, ADM, AIMP2, AKR1C3, ALDH1L1, ALG14, ALMS1, AMN1, ANG, ANKFY1, ANKRD7, ANTXR2, APOBEC3G, APPL2, ARFGAP3, ARHGAP11B, ARHGAP28, ARHGEF26, ARID1B, ARID3A, ARID5B, ARL4C, ARPC4, ARPC4-TTLL3, ARSB, ARSI, ASCC3, ATG10, ATOH8, ATP6V0D1, ATP6V1D, ATPSCKMT, ATXN1, B3GALT1, B3GNT5, BACE2, BBS1, BCAR3, BCL11A, BCLAF1, BCORL1, BEND4, BHLHE41, BIRC3, BMP4, BMP6, BSCL2, BTBD9, C12orf76, C20orf144, C2CD3, C3orf62, C4BPB, CA12, CASD1, CATSPER3, CCDC172, CCDC66, CCL5, CCNE2, CD68, CDC42EP4, CDK12, CENATAC, CFLAR, CHML, CHST11, CIRBP, CLBA1, CLCN4, CLIP2, CLK3, CPS1, CPT2, CSAD, CSN3, CUL4A, CXCL2, CXCL8, CXorf38, CYB561A3, CYP7A1, DARS2, DCAF4, DCBLD2, DDX46, DDX60, DELE1, DENND2B, DGKD, DIS3L, DOCK2, DPY19L3, DUSP5, EDA2R, EDN1, EFR3A, EID3, EIF3F, ELF1, ELOVL4, ELP6, ENOSF1, ENPP5, EOGT, EPC2, ERG, ERICH6, ERMARD, ESM1, ETS1, ETS2, EVA1C, EXOG, EZH2, FAABTP, FABP4, FAM107B, FAM120B, FAM13B, FAM13C, FAM171B, FANCA, FAR2, FAT4, FBXO32, FBXW5, FGD6, FGF5, FGFR1, FILIP1L, FN1, FOSL2, FOXF1, FOXN2, FOXRED2, FSCN1, FUS, GALNT9, GBP4, GCNT2, GFPT2, GLIPR1, GLT8D2, GLYR1, GNAL, GOLGA1, GPAT3, GPR157, GPR75, GPRC5B, GPS2, GPX5, H2AC15, HDAC1, HDAC9, HDLBP, HERC5, HEY2, HIC2, HIVEP2, HK2, HNRNPA0, HNRNPK, HNRNPM, HPCAL1, HTR5A, ID3, IFI44, IFNGR2, IL13RA2, IL1B, IL6, IL7R, ING2, INPP5A, INSIG2, INTS12, INTS9, IPO4, IRF2, ISG15, ITFG2, ITGA2, ITGA2B, ITGB4, ITPRIP, ITSN1, JPH1, KAT2A, KAT6B, KCNE1, KCNMB4, KCTD15, KDM7A, KIF18A, KIF5B, KIF5C, KLF4, KLHL38, KNOP1, KRT17, KRT19, KYNU, LANCL2, LCORL, LDAF1, LGI2, LIF, LPAR1, LRRC8A, LTF, LY6K, MAD1L1, MANF, MAP3K8, MBOAT2, MCOLN1, MERTK, METAP1D, MFSD1, MLF1, MME, MOK, MPHOSPH8, MRRF, MSANTD2, MSRA, MXD1, MXRA8, MZF1, NAA40, NACC2, NAIP, NALF1, NAPA, NAV3, NCOA5, NCOA7, NDRG1, NEK7, NEXMIF, NFE2L3, NFKBIA, NMUR1, NPAS2, NPM1, NRIP1, NSUN6, NT5DC2, NUAK2, NXF1, OAS1, OGT, OMG, OOSP2, OSGEP, PAQR5, PCBD2, PCDH10, PCK2, PCNT, PDE9A, PDGFA, PDP1, PDSS1, PELI1, PEX5L, PGGHG, PGP, PHACTR2, PHKA2, PIERCE1, PIGG, PIGW, PKP4, PLCG2, PLEKHG4B, PLK2, PLOD2, PLTP, PMAIP1, POGZ, POLR3C, POPDC3, PPM1J, PPM1K, PRICKLE1, PRKAB2, PRKACB, PRKAR1B, PRSS3, PRSS8, PSD3, PTGER4, PTGR1, PTPRZ1, PXMP2, QTRT1, RAPH1, RARB, RASSF3, RASSF5, RASSF7, RBM3, RBM5, RBM6, RBMS1, RCBTB2, REPS2, RFXAP, RGS17, RGS4, RHOBTB3, RIPK1, RMDN2, RNF152, RNF169, RORA, RPS6KA4, RPS9, RPUSD1, SAA1, SAT1, SCARB2, SDC1, SEC16A, SEC24D, SEMA3D, SEMA7A, SERPINB1, SERPINB8, SERPINE1, SETMAR, SF1, SFRP1, SH2D4A, SH3BGRL2, SIK3, SIRT7, SIX1, SIX4, SLC16A1, SLC25A13, SLC25A23, SLC25A35, SLC25A44, SLC27A2, SLC29A3, SLC2A14, SLC2A3, SLC2A6, SLC43A1, SLC6A9, SLC9A7, SLC9A8, SMAD6, SMAD7, SMOC2, SNAI2, SNAP91, SNAPC1, SOD2, SOS2, SOX9, SPATS2, SPIN1, SPOCD1, SPP1, SPRY1, SPRYD4, SRRT, SRSF6, SSR3, ST6GAL1, STARD3NL, STC1, STK17A, SULT1E1, TAF1C, TAS2R14, TBCD, TBX2, TCF4, TEX261, TFEC, TFRC, TGFBR3, TGM2, THEM4, TM4SF1, TM4SF19, TMEM168, TMEM222, TMEM234, TMEM39B, TMEM67, TMEM80, TNFAIP3, TNFRSF21, TP53, TP53INP1, TPCN2, TRA2A, TRIM58, TSC2, TSEN2, TSPAN9, TYRP1, UBE2S, UCK2, ULBP1, USP12, USP17L23, USP24, VGLL3, VPS35L, VPS45, VSTM5, WDR27, WDR37, WDR4, WDR6, WIPI1, WNK1, XBP1, YBX1, YOD1, ZC3H12D, ZC3HAV1, ZEB1, ZFP36, ZFP36L2, ZFX, ZNF135, ZNF276, ZNF425, ZNF480, ZNF587B, ZNF594, ZNF596, ZNF658, ZNF699, ZNF76, ZNF804A, ZNF81, ZNF852

Column: 13046_2025_3283_MOESM3_ESM.xls-DEG_genes-Unnamed_2
Genes (458): AASS, ABHD11, ACACA, ACP2, ACSM3, ADAM21, ADD2, ADM, AIMP2, AKR1C1, AKR1C3, ALDH1L1, ALG14, ALMS1, AMN1, ANG, ANKFY1, ANKRD7, ANTXR2, APOBEC3G, APPL2, ARFGAP3, ARHGAP11B, ARHGAP28, ARHGEF26, ARID1B, ARID3A, ARID5B, ARL4C, ARPC4, ARPC4-TTLL3, ARSB, ARSI, ASCC3, ATG10, ATOH8, ATP6V0D1, ATP6V1D, ATPSCKMT, ATXN1, B3GALT1, B3GNT5, BACE2, BBS1, BCAR3, BCL11A, BCLAF1, BCORL1, BEND4, BHLHE41, BIRC3, BMP4, BMP6, BSCL2, BTBD9, C12orf76, C20orf144, C2CD3, C3orf62, C4BPB, CA12, CASD1, CATSPER3, CCDC172, CCDC66, CCL5, CCNE2, CD68, CDC42EP4, CDK12, CENATAC, CFLAR, CHML, CHST11, CIRBP, CLBA1, CLCN4, CLIP2, CLK3, CPS1, CPT2, CSAD, CSN3, CUL4A, CXCL2, CXCL8, CXorf38, CYB561A3, CYP7A1, DARS2, DCAF4, DCBLD2, DDX46, DDX60, DELE1, DENND2B, DGKD, DIS3L, DOCK2, DPY19L3, DUSP5, EDA2R, EDN1, EFR3A, EID3, EIF3F, ELF1, ELOVL4, ELP6, ENOSF1, ENPP5, EOGT, EPC2, ERG, ERICH6, ERMARD, ESM1, ETS1, ETS2, EVA1C, EXOG, EZH2, FAABTP, FABP4, FAM107B, FAM120B, FAM13B, FAM13C, FAM171B, FANCA, FAR2, FAT4, FBXO32, FBXW5, FGD6, FGF5, FGFR1, FILIP1L, FN1, FOSL2, FOXF1, FOXN2, FOXRED2, FSCN1, FUS, GALNT9, GBP4, GCNT2, GFPT2, GLIPR1, GLT8D2, GLYR1, GNAL, GOLGA1, GPAT3, GPR157, GPR75, GPRC5B, GPS2, GPX5, H2AC15, HDAC1, HDAC9, HDLBP, HERC5, HEY2, HIC2, HIVEP2, HK2, HNRNPA0, HNRNPK, HNRNPM, HPCAL1, HTR5A, ID3, IFI44, IFNGR2, IL13RA2, IL1B, IL6, IL7R, ING2, INPP5A, INSIG2, INTS12, INTS9, IPO4, IRF2, ISG15, ITFG2, ITGA2, ITGA2B, ITGB4, ITPRIP, ITSN1, JPH1, KAT2A, KAT6B, KCNE1, KCNMB4, KCTD15, KDM7A, KIF18A, KIF5B, KIF5C, KLF4, KLHL38, KNOP1, KRT17, KRT19, KYNU, LANCL2, LCORL, LDAF1, LGI2, LIF, LPAR1, LRRC8A, LTF, LY6K, MAD1L1, MANF, MAP3K8, MBOAT2, MCOLN1, MERTK, METAP1D, MFSD1, MLF1, MME, MOK, MPHOSPH8, MRRF, MSANTD2, MSRA, MXD1, MXRA8, MZF1, NAA40, NACC2, NAIP, NALF1, NAPA, NAV3, NBPF1, NCOA5, NCOA7, NDRG1, NEK7, NEXMIF, NFE2L3, NFKBIA, NMUR1, NPAS2, NPM1, NRIP1, NSUN6, NT5DC2, NUAK2, NXF1, OAS1, OGT, OMG, OOSP2, OSGEP, PAGE2B, PAQR5, PCBD2, PCDH10, PCK2, PCNT, PDE9A, PDGFA, PDP1, PDSS1, PELI1, PEX5L, PGGHG, PGP, PHACTR2, PHKA2, PIERCE1, PIGG, PIGW, PKP4, PLCG2, PLEKHG4B, PLGLB2, PLK2, PLOD2, PLTP, PMAIP1, POGZ, POLR3C, POPDC3, PPM1J, PPM1K, PRICKLE1, PRKAB2, PRKACB, PRKAR1B, PRSS3, PRSS8, PSD3, PTGER4, PTGR1, PTPRZ1, PXMP2, QTRT1, RAPH1, RARB, RASSF3, RASSF5, RASSF7, RBM3, RBM5, RBM6, RBMS1, RCBTB2, REPS2, RFXAP, RGS17, RGS4, RHOBTB3, RIPK1, RMDN2, RNF152, RNF169, RORA, RPS6KA4, RPS9, RPUSD1, SAA1, SAT1, SCARB2, SDC1, SEC16A, SEC24D, SEMA3D, SEMA7A, SERPINB1, SERPINB8, SERPINE1, SETMAR, SF1, SFRP1, SH2D4A, SH3BGRL2, SIK3, SIRT7, SIX1, SIX4, SLC16A1, SLC25A13, SLC25A23, SLC25A35, SLC25A44, SLC27A2, SLC29A3, SLC2A14, SLC2A3, SLC2A6, SLC43A1, SLC6A9, SLC9A7, SLC9A8, SMAD6, SMAD7, SMOC2, SNAI2, SNAP91, SNAPC1, SOD2, SOS2, SOX9, SPATS2, SPIN1, SPOCD1, SPP1, SPRY1, SPRYD4, SRRT, SRSF6, SSR3, ST6GAL1, STARD3NL, STC1, STK17A, SULT1E1, TAF1C, TAS2R14, TBCD, TBX2, TCF4, TEX261, TFEC, TFRC, TGFBR3, TGM2, THEM4, TM4SF1, TM4SF19, TMEM168, TMEM222, TMEM234, TMEM39B, TMEM67, TMEM80, TNFAIP3, TNFRSF21, TP53, TP53INP1, TPCN2, TRA2A, TRIM58, TSC2, TSEN2, TSPAN9, TYRP1, UBE2S, UCK2, ULBP1, USP12, USP17L15, USP17L23, USP24, VGLL3, VPS35L, VPS45, VSTM5, WDR27, WDR37, WDR4, WDR6, WIPI1, WNK1, XBP1, YBX1, YOD1, ZC3H12D, ZC3HAV1, ZEB1, ZFP36, ZFP36L2, ZFX, ZNF135, ZNF276, ZNF425, ZNF480, ZNF587B, ZNF594, ZNF596, ZNF658, ZNF699, ZNF76, ZNF804A, ZNF81, ZNF852

Column: 13046_2025_3283_MOESM3_ESM.xls-Biomarkers-2000-2020_QIAGEN_All_rights_reserved
Genes (40): ANG, ANTXR2, BIRC3, CD68, CFLAR, CPS1, CXCL8, ERG, ETS1, ETS2, FABP4, FBXO32, FGFR1, FN1, FSCN1, HDAC1, IL1B, IL6, ITGA2B, ITGB4, KRT17, KRT19, MME, PTGER4, RARB, SAA1, SAT1, SCARB2, SDC1, SERPINE1, SFRP1, SLC16A1, SLC2A3, SOD2, SOX9, SPP1, STC1, TFRC, TP53, ZFP36L2
